Paper: PMC6547602
Gene lists read by software from the paper's tables and supplementary files (Rummagene). Names were converted to human gene symbols, whatever the organism studied; row order is not kept.

Column: 12920_2019_527_MOESM1_ESM.xlsx-Table_S1-Unnamed_2
Caption: Custom Enrichment Kit (Illumina, San Diego, CA) for the enrichment of coding regions of **1**  Table S1. Genomic coordinates of PGxSeq capture probe design. Table S2. Known promoter and intronic SNVs targeted in PGxSeq panel. Table S3. Polymerase chain reaction conditions and primers used for Sanger sequencing of rare NGS variants. Table S4. TaqMan assay ID for the validated clinically relevant SNVs. Table S5. Concordance of rare variation in select genes by Sanger sequencing. Table S6. Characterization of unique variants identified by PGxSeq in 235 Caucasian subjects. (XLSX 298 kb)
Genes (89): DRD2, SLC15A1, SLC22A9, CBR1, ABCC1, NQO1, ITPA, GSTM1, HNF1A, SLC51B, AOX1, MTHFD1, ADRB1, TYMP, PON1, MTHFR, CES1, SLC22A7, SLC10A1, CYP2C19, SLCO2B1, SLC31A1, UGT2B7, SLC22A3, POR, ADRB2, GGH, FPGS, SLC22A8, CYP2D6, ABCG2, CES2, SLC22A2, TYMS, ARNT, CYP3A7, NR1H4, DPYD, COMT, GSTT1, SLCO1B1, SLC10A2, SLC22A4, VDR, SLC51A, FMO3, ABCC5, CYP3A5, SLCO1A2, SLCO1B3, CYP1B1, NAT1, SLC19A1, SLC47A1, DHFR, CYP3A4, ABCC4, CBR3, AMPD1, UGT2B17, CYP2B6, ABCC2, CDA, UGT2B15, CES4A, SLC22A6, CYP2J2, ABCB1, NAT2, CYP4F2, CYP1A1, ATIC, CYP1A2, SLC47A2, FMO2, FMO1, TPMT, NR1H2, SLC22A1, CYP2C8, GSTP1, VKORC1, SULT1A1, HNF4A, SLC15A2, CYP2C9, NR1H3, ABCC3, ABCB11

Column: 12920_2019_527_MOESM1_ESM.xlsx-Table_S2-Unnamed_3
Genes (9): CYP1A2, CYP2C19, VKORC1, VDR, NR1H4, UGT1A1, CYP2D6, CYP3A5, NR1I2

Column: 12920_2019_527_MOESM1_ESM.xlsx-Table_S4-Unnamed_2
Genes (21): CYP2D6, POR, ABCC2, NR1H4, ABCB1, CYP2B6, NR1I2, VKORC1, SLCO1B1, UGT1A1, VDR, DPYD, SLCO1B3, ABCG2, CYP2C9, CYP3A4, CYP3A5, SLCO2B1, CYP2C19, TPMT, CYP4F2

Column: 12920_2019_527_MOESM1_ESM.xlsx-Table_S6-Gene
Genes (97): UGT2B7, VKORC1, SLCO1B3, SLC22A9, SLC19A1, PPARG, HNF1A, ABCC5, CYP3A4, ABCC1, POR, SLC15A1, FMO2, SLCO1B1, PON1, SULT1A1, FMO3, ABCC3, CYP2J2, MTHFR, SLC47A1, SLC47A2, UGT2B15, CBR3, CYP2B6, NAT2, ABCG2, VDR, UGT1A1, NQO1, CES1, ABCB1, SLC22A8, SLC22A1, CDA, SLC22A6, CES2, ADRB1, ADRB2, ARNT, TYMP, DPYD, UGT1A6, DHFR, CYP1A1, NR1I2, MTHFD1, AHR, TPMT, SLC51A, CYP2C8, CYP1A2, ITPA, HNF4A, CYP2C19, CYP2C9, GSTM1, CYP3A5, UGT1A8, CES4A, NR1H4, TYMS, NR1H3, FMO1, GSTP1, UGT1A9, SLC22A4, GSTT1, CYP1B1, SLC22A7, UGT2B17, SLCO1A2, ABCC4, SLC15A2, CYP4F2, AOX1, SLC22A3, SLC10A1, CYP2D6, CBR1, ATIC, ABCC2, DRD2, SLCO2B1, COMT, AMPD1, NAT1, NR1H2, PPARA, FPGS, ABCB11, SLC10A2, NR1I3, SLC22A2, GGH, UGT1A4, SLC31A1
